Paper: PMC6208043
Gene lists read by software from the paper's tables and supplementary files (Rummagene). Names were converted to human gene symbols, whatever the organism studied; row order is not kept.

Column: 13046_2018_941_MOESM1_ESM.docx-0-Primer_Name
Caption: and GAPDH is suitable reference genes for expression analysis in human glioma using RT-qPCR [**1**]  Table S1. Primers for qRT-PCR (DOCX 20 kb)
Genes (12): HOXA1, HOXA13, HOXA7, HOXA10, HOXA2, HOXA6, HOXA9, HOXA11, HOXA3, HOXA5, GAPDH, HOXA4
